Paper: PMC10097674
Gene lists read by software from the paper's tables and supplementary files (Rummagene). Names were converted to human gene symbols, whatever the organism studied; row order is not kept.

Column: 41598_2023_32452_MOESM4_ESM.xlsx-Sheet1-Up
Caption: P < 0.001. Results of the top 11 genes are shown in Supplementary Tables **S4**  Supplementary Information 4
Genes (11): TRIM21 PRDX1 GP1BB LMOD1 TIMP1 SND1 HSPB1 BGN ACTB EEF2 PLEKHO2

Column: 41598_2023_32452_MOESM4_ESM.xlsx-Sheet1-Down
Caption: P < 0.001. Results of the top 11 genes are shown in Supplementary Tables **S4**  Supplementary Information 4
Genes (11): JCHAIN PPP2CA SELENOP RNF11 HLA-DPB1 CD82 B3GNT2 PEBP1 FKBP1A PA2G4 LMAN2

Column: 41598_2023_Article_32452.nxml--Gene2
Caption: that m6A “writers”, “erasers”, and “readers” cooperate with each other in the context of cancer3**1**  The correlation results between erasers and writersNOP2NSUN2NSUN3NSUN4NSUN5NSUN6NSUN7DNMT1DNMT3ADNMT3BTRDMT1
Genes (11): NSUN6 NSUN7 NSUN3 NSUN2 NSUN5 NOP2 NSUN4 DNMT3A DNMT3B DNMT1 TRDMT1

Column: 41598_2023_32452_MOESM1_ESM.xlsx-Supplementary_Table_S1-ID
Caption: 2B. Discrepancies between analysis result file and clustering results are presented in Supplementary Tables **S1**  Supplementary Information 1
Genes (12): DNMT1 DNMT3B NSUN4 TET2 NSUN3 NSUN2 NSUN7 YBX1 DNMT3A TRDMT1 NSUN5 NSUN6
